Source: Rummagene, which extracts columns of genes from supplementary tables. Genes are given as human symbols even where the study used another organism, and not in the table's order.

Genes (5): C3, C4A, C5, C6, C7
Column: 276_2025_3797_MOESM3_ESM.docx-0-Supplementary_Table_3_Differences_in_NFD_IPD_and_APD_Measurements_based_on_Patient_Sex_2; 276_2025_3797_MOESM4_ESM.docx-0-Supplementary_Table_4_Mean_NFD_IPD_and_APD_Measurements_based_on_Patient_Race_and_Ethnicity_2

Paper: PMC12769553
